Paper: PMC7561197
Source: Rummagene, which extracts columns of genes from supplementary tables. Genes are given as human symbols even where the study used another organism, and not in the table's order.

Column: pone.0240746.s010.xlsx-validated_positive_regulators-gene_symbol; pone.0240746.s010.xlsx-Panther_GO_Molecular_Function_1-Panther_GO-slim_Molecular_Function
Caption: genes (S2 Table and Fig 4A) and 167 positive regulators of E-cadherin (Ecad low) (**S3 Table**)  Validated positive regulators of membrane associated E-cadherin.(XLSX)  Click here for additional data file
Genes (165): ABHD16B ABHD6 ABI1 AHDC1 ALDH9A1 APH1A ARHGEF35 ARID5A ARL15 ASIC1 ATP2C1 ATPAF2 B3GAT3 BACE2 BCL2L11 C1QBP CAVIN3 CCDC51 CCPG1 CD151 CD302 CDH1 CENPV CLNS1A CNOT7 COLEC11 CPVL CTNNA1 CTNNBIP1 CTNND1 DNAJC6 DNAJC8 DOCK3 DOLPP1 DTNB DUSP4 DUSP6 DYRK4 E4F1 EFHD2 EI24 ELP5 ERCC4 ERGIC1 FAHD2A FASTK FOSL1 FOXRED1 GALNT10 GLUD2 GNAS GPN2 HDAC10 HEXIM1 HHAT HOXB9 ICE2 IFI27L2 IFRD2 IFT46 INTS7 IRF2BPL ITGB4 ITPR2 KCTD21 KIF7 KXD1 LAMTOR4 LETM1 LHPP LMAN1 LONP1 MAD2L2 MAEA MAGOH MAGT1 MAK16 MAP3K15 MARK2 MCCC1 MROH7 MSL3 MT1A MTCH1 MYBBP1A NCOA4 NCOA6 NENF NHERF1 NOMO2 NOP16 NR2F2 NUDT21 OARD1 PAN2 PARD3 PCNX1 PI4K2A PIGF PIGQ PIH1D1 PIK3R4 PINK1 PIP4K2C PISD PLEKHF2 POLG2 PREP PRKCZ PRPS2 PSEN2 PYCR2 RAB4B RAB7A RABAC1 RABEP1 RABL2A RAC2 RAD51AP1 RAI1 RBBP5 RBM42 REP15 RHBDD1 RIPK1 ROMO1 RSU1 RUNX2 S100A11 SGF29 SH3GL1 SIDT2 SP6 STAT5A STK39 SUDS3 TAP1 TBC1D17 TBC1D9B TBCE TEAD3 TELO2 TMEM145 TMEM45B TMEM80 TMEM9B TPD52L2 TPRN TRAM2 UBR3 UCN2 UHMK1 VAT1 VMA22 WDR77 YEATS4 YWHAQ ZDHHC16 ZGPAT ZNF398 ZNF436 ZNF438 ZNF609 ZNF619 ZWINT

Column: pone.0240746.s010.xlsx-Panther_GO_Molecular_Function_1-Binding
Genes (47): ABI1 APH1A ARID5A ARL15 CAVIN3 CD151 CDH1 CTNNA1 CTNNBIP1 CTNND1 DOCK3 DTNB E4F1 EFHD2 ERCC4 FOSL1 GNAS GPN2 HDAC10 HOXB9 KCTD21 LETM1 LONP1 MSL3 MYBBP1A NCOA6 NR2F2 NUDT21 PAN2 PRKCZ RAC2 RAI1 RBBP5 RHBDD1 RUNX2 S100A11 STAT5A TBC1D9B TBCE TEAD3 UCN2 UHMK1 YEATS4 ZNF398 ZNF436 ZNF438 ZNF619

Column: pone.0240746.s010.xlsx-Panther_GO_Molecular_Function_1-Catalytic_activity
Genes (55): ABHD6 ABI1 ALDH9A1 APH1A ARL15 ATP2C1 B3GAT3 BACE2 CNOT7 CPVL DNAJC6 DOCK3 DOLPP1 DYRK4 ERCC4 FAHD2A FASTK FOXRED1 GALNT10 GLUD2 GNAS HDAC10 HHAT KIF7 LHPP LONP1 MAGT1 MAP3K15 MARK2 MCCC1 MYBBP1A NUDT21 PAN2 PI4K2A PIGF PIGQ PIK3R4 PINK1 PIP4K2C PISD POLG2 PREP PRKCZ PRPS2 PSEN2 RAC2 RBBP5 RHBDD1 RIPK1 STK39 TAP1 TBC1D9B UCN2 UHMK1 VAT1

Column: pone.0240746.s010.xlsx-Panther_GO_Molecular_Function_1-Enzyme_regulator_activity
Genes (5): ABI1 APH1A DOCK3 RBBP5 TBC1D9B

Column: pone.0240746.s010.xlsx-Panther_GO_Molecular_Function_1-Nucleic_acid_binding_transcription_factor_activity
Genes (15): E4F1 FOSL1 HOXB9 MSL3 MYBBP1A NR2F2 RAI1 RHBDD1 RUNX2 STAT5A TEAD3 YEATS4 ZNF398 ZNF436 ZNF619

Column: pone.0240746.s010.xlsx-Panther_GO_Molecular_Function_1-Receptor_activity
Genes (5): CD151 ITGB4 ITPR2 NR2F2 WDR77

Column: pone.0240746.s010.xlsx-Panther_GO_Molecular_Function_1-unclassified
Genes (69): ABHD16B AHDC1 ARHGEF35 ASIC1 ATPAF2 BCL2L11 C1QBP CAVIN3 CCDC51 CCPG1 CD302 CENPV COLEC11 DNAJC8 DUSP4 DUSP6 ELP5 ERGIC1 HEXIM1 IFRD2 IFT46 INTS7 IRF2BPL KXD1 LAMTOR4 LMAN1 MAEA MT1A MTCH1 NCOA4 NCOA6 NHERF1 NOMO2 NOP16 OARD1 PCNX1 PIH1D1 PLEKHF2 PYCR2 RAB4B RAB7A RABAC1 RABEP1 RABL2A RBM42 REP15 ROMO1 RSU1 SGF29 SH3GL1 SIDT2 SP6 SUDS3 TBC1D17 TELO2 TMEM145 TMEM45B TMEM80 TMEM9B TPD52L2 TPRN TRAM2 UBR3 VMA22 YWHAQ ZDHHC16 ZGPAT ZNF609 ZWINT

Column: pone.0240746.s010.xlsx-Panther_GO_Molecular_Function_2-Unnamed_1
Genes (88): ABHD6 ABI1 ALDH9A1 APH1A ARID5A ARL15 ATP2C1 B3GAT3 BACE2 CAVIN3 CD151 CDH1 CLNS1A CNOT7 CPVL CTNNA1 CTNNBIP1 CTNND1 DNAJC6 DOCK3 DOLPP1 DTNB DYRK4 E4F1 EFHD2 ERCC4 FAHD2A FASTK FOSL1 FOXRED1 GALNT10 GLUD2 GNAS GPN2 HDAC10 HHAT HOXB9 ITGB4 ITPR2 KCTD21 KIF7 LETM1 LHPP LONP1 MAGT1 MAP3K15 MARK2 MCCC1 MSL3 MYBBP1A NCOA6 NR2F2 NUDT21 PAN2 PI4K2A PIGF PIGQ PIK3R4 PINK1 PIP4K2C PISD POLG2 PREP PRKCZ PRPS2 PSEN2 RAC2 RAI1 RBBP5 RHBDD1 RIPK1 RUNX2 S100A11 STAT5A STK39 TAP1 TBC1D9B TBCE TEAD3 UCN2 UHMK1 VAT1 WDR77 YEATS4 ZNF398 ZNF436 ZNF438 ZNF619

Column: pone.0240746.s008.xlsx-ii_Prosurvival_genes-entrez_gene_name
Caption: primary screen in which siRNA SMARTpools targeting 18120 genes were analysed (Fig 2 and **S1 Table**)  Data analysis pipeline.(XLSX)  Click here for additional data file
Genes (174): ACSM1 ADGRD1 ADRB3 ALPL ANXA3 ANXA9 AQP2 ARF3 ARHGAP36 ASH1L ATP6V1B2 AVEN BEX3 BIN1 BIRC5 C2orf66 CACNA2D2 CAP2 CASP8AP2 CCL7 CDCA5 CDHR4 CDK1 CDY1 CEP72 CFAP410 CLASRP CLIC1 COMT CORO1C COTL1 CSNK2A2 CST3 DCD DDX42 DNAI4 DTL EIF3G EIF4A3 ETV3 FABP6 FAM177B FCGR2A FGG FNDC1 FOXD1 FOXS1 GABRG3 GABRR1 GART GID4 GRIP2 GSG1 GUCY2D H3C10 HLA-DOB HOXD11 HTR3A IDH3B IK INCENP ITGB8 JMJD6 KAT5 KCNA7 KCNH5 KCNRG KIF11 KIF14 KLF16 KMT5A KRTAP20-2 LCE3C LILRA1 LTB4R LTBR MED21 MLC1 MUSK NAV1 NR1H2 NRF1 NTSR1 NUMB OLR1 OR11H6 PAX9 PEX11G PGAM5 PIPOX PLA2G1B PLAG1 PLEKHS1 PLK1 PLPP2 POLA2 POLR1B POLR2A POLR2G PPP1R15B PPP4R4 PRAP1 PRDM14 PRKAG3 PSMC4 PSMD6 PSMD7 PTCD2 QNG1 RALB RAN RAP2C RPL11 RPL14 RPL18A RPL21 RPL23 RPL24 RPL27A RPL32 RPL35A RPL4 RPL9 RPLP0 RPLP2 RPS2 RPS23 RPS27A RPS3A RPS5 RRM1 RRM2 RTL10 S1PR4 SCAF1 SERPINB5 SHISA3 SHLD2 SKA3 SLC26A5 SLC66A3 SLCO5A1 SNRNP200 SNRPB SNRPG SON SPANXD SRD5A3 SSR3 SSTR5 ST8SIA1 STX18 STXBP2 SULT1C2 SYNGR1 TAS2R8 TBC1D20 TGM4 TIMP1 TLR4 TNFSF8 TOP2A TTC13 TUBA1B TUBA1C TUFT1 TULP2 UBA52 UBB UBC WAC WNK1 ZNF142 ZNF207

Column: pone.0240746.s008.xlsx-iii_Proliferation_genes-entrez_gene_name
Caption: primary screen in which siRNA SMARTpools targeting 18120 genes were analysed (Fig 2 and **S1 Table**)  Data analysis pipeline.(XLSX)  Click here for additional data file
Genes (36): ABHD17C ABTB1 ACTMAP ALDH7A1 ANO8 AQP5 ARL13A ASTN1 CD5L CLRN3 CPEB3 ELL2 EXO1 FAHD2A GAA GNAT1 GUCA1C HOXC4 ITPRIP LILRA4 MDP1 MEAF6 MTIF2 NR2F1 PNP POLR3G PRSS16 RBM12B RNASEH1 SH2D6 SLC35F5 SQLE TBX6 TMPRSS12 TOX2 ZNF706

Column: pone.0240746.s008.xlsx-iv_Ecad_High_screen-gene_symbol
Caption: primary screen in which siRNA SMARTpools targeting 18120 genes were analysed (Fig 2 and **S1 Table**)  Data analysis pipeline.(XLSX)  Click here for additional data file
Genes (224): AACS AASDHPPT ABHD17B ABR ACTR10 ADAMTS8 AGO3 ALG3 AP2A2 ARNT2 ARSG ARVCF ASB3 ASF1A AVL9 B4GALT3 BAZ2B C1QTNF6 C4orf46 C9orf40 CAPN5 CARMIL1 CASP7 CAV2 CCNY CD83 CDC6 CDH18 CDH24 CDK11B CDK8 CENPP CFAP20 CMTM3 COMMD2 CORO7 COX6C CTDSPL DLX1 DMTF1 DNAJC25 DOT1L DPEP2 DZIP1L DZIP3 EDC4 EEF1G ENDOG ENTPD2 EPS8L1 ETV6 FHOD3 FMNL3 FNBP1L FOSB FUOM GAL GAN GEMIN8 GIPC1 GLG1 GLI3 GMFG GOLGA1 GOLGA7B GORASP2 H3-3A H3-3B H4C11 H4C12 H4C13 H4C14 H4C15 H4C16 H4C9 HDAC8 HS2ST1 HSPA5 HTATSF1 HTT ID2 IFT25 IGF2BP3 IGFLR1 IL17D IL17RC ING3 ITGB1 KANK4 KIAA1586 KIF27 KIF4A KLHDC2 KLHL8 KRT13 LAT2 LONRF3 LRRC75B LYPLA2 LYSMD3 MAFK MAP2K7 MAP3K6 MBD2 MCM10 MEAK7 MECOM MED7 MEI1 METTL26 MICALL2 MIER1 MRPL16 MRPL38 MYL6 NAA30 NANS NBPF3 NDUFS7 NDUFS8 NFAT5 NFX1 NINJ1 NMNAT1 NPHP1 NRDC NT5DC3 NTNG2 NUCB1 OXSM PATL1 PCLAF PDIA3 PHF11 PIAS1 PLA2G6 PLA2G7 PLAU PLCB4 PLCG2 PLEK2 PNPLA4 POLR1F PRKAG1 PSMD10 PTDSS2 PTHLH PTK2 PURA PWP2 QPCTL RAB11FIP5 RAC1 RBBP8 RHBDD2 RHEBL1 ROBO1 RPL36AL RUNDC1 SAMHD1 SBNO2 SCFD2 SCNN1D SCOC SEC14L1 SESTD1 SFRP5 SHPRH SLC17A9 SLC39A13 SLC39A4 SLC6A4 SLC7A8 SNIP1 SNX27 SOCS3 SPATA2L SRFBP1 SRRD STARD3NL STX17 TFAP4 TLCD3B TMEM120A TMEM139 TMEM179B TMEM202 TMTC4 TNNC1 TNNI3 TNRC6C TPCN1 TRAPPC14 TRIP13 TSEN54 TSLIG3A TSPAN9 TXN U2AF1L4 UBA7 UBL3 UROD USP47 UVSSA VEGFB VIPR1 VMA12 WDR27 WNK2 YJU2 ZBTB49 ZDHHC6 ZEB1 ZFYVE27 ZNF277 ZNF28 ZNF319 ZNF518A ZNF579 ZNF608 ZNF765 ZNF92 ZNHIT6 ZSCAN26

Column: pone.0240746.s008.xlsx-v_Ecad_Low_screen-gene_symbol
Caption: primary screen in which siRNA SMARTpools targeting 18120 genes were analysed (Fig 2 and **S1 Table**)  Data analysis pipeline.(XLSX)  Click here for additional data file
Genes (186): ABHD16B ABHD6 ABI1 ADCY6 AHDC1 ALDH9A1 APH1A ARHGEF35 ARID5A ARL15 ASIC1 ATF3 ATP2C1 ATPAF2 B3GAT3 BACE2 BCL2L11 BSDC1 C1QBP CAVIN3 CCDC51 CCNG2 CCPG1 CD151 CD302 CDH1 CENPV CEP250 CLNS1A CNOT7 COLEC11 CPVL CTNNA1 CTNNBIP1 CTNND1 DHX9 DNAJC6 DNAJC8 DOCK3 DOLPP1 DTNB DUSP4 DUSP6 DYRK4 E4F1 EFHD2 EI24 EID2B ELP5 ERCC3 ERCC4 ERGIC1 FAHD2A FASTK FOSL1 FOXRED1 G2E3 GALNT10 GLUD2 GNAS GPN2 HDAC10 HEXIM1 HHAT HOXB9 ICE2 IFI27L2 IFRD2 IFT46 INTS7 IRF1 IRF2BPL ITGB4 ITPR2 KCTD21 KIF21B KIF7 KXD1 LAMTOR4 LANCL2 LETM1 LHPP LMAN1 LONP1 MAD2L2 MAEA MAGOH MAGT1 MAK16 MAP3K15 MARK2 MCCC1 MROH7 MSL3 MT1A MTCH1 MYBBP1A NCOA4 NCOA6 NENF NHERF1 NOMO2 NOP16 NR2F2 NUDT21 OARD1 PAN2 PARD3 PCNX1 PI4K2A PIGF PIGQ PIH1D1 PIK3R4 PINK1 PIP4K2C PISD PKP4 PLEKHF2 PMAIP1 POLG2 PREP PRKCZ PRPS2 PSEN2 PTBP3 PYCR2 RAB4B RAB7A RABAC1 RABEP1 RABL2A RAC2 RAD51AP1 RAI1 RBBP5 RBM42 REP15 RHBDD1 RIPK1 ROMO1 RPS6KA3 RSU1 RUNX2 RYK S100A11 SETX SGF29 SH3GL1 SIDT2 SP6 STAT5A STK39 SUDS3 TAP1 TBC1D17 TBC1D9B TBCE TEAD3 TELO2 TMEM145 TMEM45B TMEM80 TMEM9B TPD52L2 TPRN TRAM1 TRAM2 TUT7 UBR3 UCN2 UHMK1 VAT1 VMA22 WDR25 WDR77 YEATS4 YWHAQ ZDHHC16 ZGPAT ZNF398 ZNF436 ZNF438 ZNF609 ZNF619 ZWINT

Column: pone.0240746.s009.xlsx-validated_negative_regulators-gene_symbol
Caption: E-cadherin in SW480 cells comprising 34 negative regulators of E-cadherin (siZEB1-like, Ecad high genes) (**S2 Table**)  Validated negative regulators of membrane associated E-cadherin.(XLSX)  Click here for additional data file
Genes (32): AP2A2 ARNT2 C1QTNF6 C4orf46 C9orf40 CASP7 CDC6 CDK8 EPS8L1 GAL H3-3A ING3 KRT13 PLA2G7 PLEK2 QPCTL RPL36AL SEC14L1 SNX27 SPATA2L STARD3NL TLCD3B TMEM120A TMTC4 TXN UROD USP47 WDR27 YJU2 ZEB1 ZFYVE27 ZNF518A

Column: pone.0240746.s009.xlsx-Panther_molecular-Binding
Genes (7): ARNT2 CDC6 H3-3A WDR27 YJU2 ZEB1 ZNF518A

Column: pone.0240746.s009.xlsx-Panther_molecular-Catalytic_activity
Genes (8): CASP7 CDK8 PLA2G7 TMTC4 TXN UROD WDR27 YJU2

Column: pone.0240746.s009.xlsx-Panther_molecular-unclassified
Genes (16): AP2A2 C1QTNF6 C4orf46 C9orf40 EPS8L1 GAL ING3 QPCTL RPL36AL SNX27 SPATA2L STARD3NL TLCD3B TMEM120A USP47 ZFYVE27

Column: pone.0240746.s009.xlsx-Panther_GO_MF_2-Unnamed_1
Genes (16): ARNT2 CASP7 CDC6 CDK8 H3-3A KRT13 PLA2G7 PLEK2 SEC14L1 TMTC4 TXN UROD WDR27 YJU2 ZEB1 ZNF518A
